Paper: PMC10318789
Source: Rummagene, which extracts columns of genes from supplementary tables. Genes are given as human symbols even where the study used another organism, and not in the table's order.

Column: 12864_2023_9462_MOESM3_ESM.xlsx-2wk_vs_PBS_Downregulated_Pathw-intersections
Caption: to five of KEGG, Reactome, and WikiPathways biomolecular pathways libraries are shown in Fig. **3**  Additional file 3. Female Pathway Analysis
Genes (9): CD274 GBP2 GMPPA GPX3 IRF1 NMRK2 SLX4 TRIM21 WARS1
